Paper: PMC4397691
Source: Rummagene, which extracts columns of genes from supplementary tables. Genes are given as human symbols even where the study used another organism, and not in the table's order.

Column: 12864_2015_1451_MOESM1_ESM.docx-0-Gene_ID
Genes (41): ACVR2B, HIF1A, EDNRA, ACVR1B, INHA, LPAR4, INHBA, TSHB, CLDN5, CDH5, EDN1, ANG, FGF2, LPAR3, ANGPT1, EDNRB, FST, CYP19A1, CGA, LPAR1, INHBC, OCLN, EDN2, PROKR2, ANGPT2, LHCGR, KDR, ESR2, CXCL8, FSHR, FLT1, LPAR2, PROK1, ACVR1, THBS1, ESR1, VEGFA, TEK, ACVR2A, PROKR1, INHBB
